Paper: PMC9372441
Source: Rummagene, which extracts columns of genes from supplementary tables. Genes are given as human symbols even where the study used another organism, and not in the table's order.

Column: fonc-12-935877.nxml--Cancer_type
Caption: and their roles in the development of gastrointestinal tumors ( Figure 2 ) ( **Table 1**)  Chromatin regulation and relative pathways in digestive system tumorsHepatocellular carcinomaHDAC1JQ1HDAC2HDAC5Gastric cancerNASPKDM4BKMT3AColorectal cancerCholangiocarcinomaPancreatic cancerARID1ASMARCB1KRAS mutationMFAP5
Genes (9): HDAC1 HDAC5 SETD2 KDM4B SMARCB1 HDAC2 MFAP5 NASP ARID1A
